Paper: PMC9611087
Gene lists read by software from the paper's tables and supplementary files (Rummagene). Names were converted to human gene symbols, whatever the organism studied; row order is not kept.

Column: pharmaceutics-14-02215.nxml--Formulation
Caption: EE% (Y1), PS (Y2), PDI (Y3), ZP (Y4), and Kp (X5), as seen in **Table 2**  Experimental runs, independent variables, and measured response of the D-optimal experimental design of STZN-loaded LPF1F2F3F4F5F6F7F8F9F10F11F12F13F14F15F16F17F18F19
Genes (11): ATP5PF, F11, MAMLD1, F10, F8, F3, F7, F9, F12, F2, F5
